Paper: PMC12302539
Gene lists read by software from the paper's tables and supplementary files (Rummagene). Names were converted to human gene symbols, whatever the organism studied; row order is not kept.

Column: ADVS-12-e04532-s002.xlsx-Table_S6_sgRNA_or_shRNA-Sup_Table_S6_Sequence_information_of_sgRNA_and_shRNA
Genes (14): LPCAT1, ZNF692, DGAT1, SEMA5B, MET, EPAS1, EP300, ARNT, SH3GL1, SNX33, RHBDF2, FABP6, FABP5, PLIN2
